Paper: PMC12011554
Source: Rummagene, which extracts columns of genes from supplementary tables. Genes are given as human symbols even where the study used another organism, and not in the table's order.

Column: JCMM-29-e70558-s001.docx-0-GeneSymbol
Genes (308): ABCA2 ABCD3 ACAD11 ACVR1 ADAMTS1 AGK AGR2 AJUBA AKT1S1 ALKBH7 ANKRD11 AP1S1 AP2S1 APOBEC3B ARFRP1 ARHGAP33 ARL5A ARL8A ATG16L2 ATG4D ATP5F1B BBLN BCL7C BIN1 BIVM BLOC1S4 BTBD6 BUD23 C1S C2 C2CD5 C4orf46 C6orf47 CALM2 CARD19 CASD1 CASKIN2 CBLN2 CCDC77 CCDC97 CCT4 CDC23 CDC42EP1 CDCA2 CDCA3 CDCA7 CDH11 CDH24 CDK1 CEBPG CENPB CEP120 CEP170 CHMP4A CHRAC1 CHST14 CHSY1 CIRBP CIT CLCA2 CLDN23 CLIC1 CLSTN3 CNNM4 COPRS CPSF3 CSE1L CSTF1 CUEDC1 DBI DCAF13 DDR1 DEK DGKD DMRTA2 DNAJA3 DNAJC17 DVL1 DYNC2H1 DYNC2LI1 E2F2 EDEM2 EIF4B EIF4E2 ELP2 EPHB4 EPHX1 ERF EZH1 FADD FAIM FAM78B FBXL15 FHIP2B FIBIN FOXF2 FOXG1 FOXM1 GALNT7 GCLC GDF5 GGCT GINS1 GPX1 GYG2 HCN2 HDAC4 HDGF HEXIM1 HIF1A HIRA HMGN1 HOXA10 HOXA11 HOXA3 HRAS HRCT1 HSD17B10 HSPA2 HSPA8 IARS2 IDH1 IER5L IFT172 IL10RB INO80E INPPL1 INTS15 INTS9 IPO11 IRF2BP1 ISCU ITPKB IVNS1ABP KAT6B KAZN KIAA2013 KNOP1 LCMT2 LGR4 LIMCH1 LOXL1 LRRFIP1 LTB4R LURAP1L MAFG MAN1C1 MAP7D1 MEGF9 METRN METTL9 MINK1 MLLT11 MOB3A MOGS MPG MPLKIP MPP1 MPRIP MRPL16 MRPL24 MRPL40 MRPL49 MTA3 MVP MYL6 NAGLU NALCN NAPRT NDUFB2 NDUFS5 NDUFS7 NENF NEURL1B NFE2L2 NLRX1 NTMT1 ORAI3 ORC3 P2RX6 PAK4 PARG PARL PARP16 PBX1 PDE5A PDGFRA PDXP PERP PGAM1 PGGT1B PGLS PGRMC1 PI15 PIF1 PIGC PLAAT3 PLCD3 PLPP6 PNPLA6 POLR3GL PON2 PPOX PPP1R12B PPP1R35 PPP1R3C PPP4R1 PRADC1 PRPF19 PSENEN PSMB4 PSMB7 PSMG3 PSRC1 PTBP1 PTGFR PYGB RAB40C RAB5B RALGDS RANBP9 RGCC RHOBTB3 RIPPLY3 RNF20 RNF34 RNF40 RPAIN RPL22 RPL38 RPL41 RPS13 RPS20 RPS9 RRAGC RTF2 RXRA SAMM50 SARS2 SATB2 SC5D SCARB1 SCFD2 SDCCAG8 SDSL SEC23IP SEMA4B SEPHS2 SERTAD4 SEZ6L2 SFR1 SFT2D3 SGSH SH3BP4 SIGMAR1 SLC10A3 SLC5A5 SLC61A1 SNRPD3 SOX2 SP3 SPNS1 SRSF6 SRXN1 SSR2 STK32C TAF4 TBC1D31 TERT TGIF2 THAP7 THBD TIGD5 TMEM100 TOM1 TOP2A TOPBP1 TP53I11 TPRN TRAM2 TRIM2 TRIP6 TSHZ1 TWSG1 U2AF1 UBA7 UBE2C UCK1 UFC1 UMPS UQCRQ USP5 WNT5A XPO6 YEATS4 YPEL3 ZBTB4 ZDHHC23 ZNF32 ZNF322 ZNF580 ZNF598 ZNF689 ZNF746 ZNF768 ZSCAN31 ZWINT ZYG11B

Column: JCMM-29-e70558-s002.docx-0-GeneSymbol
Genes (311): ACKR3 ADAP1 ADM ADORA2A ADPRS AGO2 APOL2 APOL6 ARHGAP31 ARL5B ARRDC2 ARRDC3 ATF3 ATP5MG BATF2 BBC3 BCAR3 BDKRB2 BIRC3 BPGM BTG3 C11orf96 C1QTNF1 C21orf91 CAB39 CASP4 CCDC9 CCL2 CCL5 CCL8 CCN1 CCN2 CCNG2 CCNL1 CD74 CDK11A CDKN2B CDT1 CEBPB CEBPD CH25H CHMP4B CHTOP CLCF1 CLIC4 CLIP2 CLK1 CMPK2 COX5A CRELD2 CSF1 CSRNP1 CTNNBL1 CWC22 CXCL3 CXCL8 DBT DCP1A DDX39A DENND5A DHX9 DKK1 DNAJB6 DNHD1 DUSP1 DUSP6 DUSP8 E2F7 EBNA1BP2 EDN1 EEF2 EGR1 EHD1 EIF2AK2 ENC1 EPSTI1 ERRFI1 ETS1 ETV7 EVA1A F3 FGF2 FLOT1 FLT3LG FMO5 FST FTH1 FUCA2 GADD45A GADD45B GBP2 GBP3 GBP4 GBP5 GCH1 GDF15 GFPT2 HBEGF HBP1 HDAC9 HERC5 HERC6 HERPUD1 HES1 HIVEP2 HMGA2 HYCC1 ICAM1 ID2 IFI44 IFI44L IFIH1 IFIT1 IFIT2 IFIT3 IFIT5 IFNGR2 IGFBP4 IKZF5 IL11 IL12A IL15RA IL1B IL24 IL4I1 IL6 IRAK2 IRF1 IRF2 IRF7 ISG20 ITPRIP JAK2 JARID2 JUN KDM7A KIN KLF4 KYNU LAMC2 LAMTOR1 LAP3 LIF LMTK2 MAFF MANF MAP2K3 MAP3K8 MBIP MCL1 MCM7 MDGA1 MDM2 MED24 MED25 MED30 MFSD2A MOB1A MT2A MTF1 MTURN MX1 MX2 MYC NAB1 NAMPT NAV3 NCOA7 NFAT5 NFKB1 NFKB2 NFKBIA NFKBIE NFKBIZ NGFR NIFK NINJ1 NMI NNMT NOCT NSA2 OAS1 OAS2 OASL OGFR OLFM2 OTUD4 PANK2 PANX1 PARP14 PDCD1LG2 PDPN PDXK PIGF PIM1 PLA2G4A PLK2 PLK3 PMAIP1 PML PNPT1 PPA1 PPIF PPP1R15A PRELP PSMA2 PSMD7 PTGS2 PTPN12 PTPRE RAB30 RAB5C RCAN1 RELB RHEBL1 RHOC RIGI RIPK2 RIPOR2 RND3 RNF114 RNF121 RNF152 RPF1 RPL10 RPL27A RPL37 RPS25 RPS6KA3 RPS8 RRN3 RSAD2 SAMD4A SAMD9 SAMHD1 SERPINE2 SKIL SLC11A2 SLC16A6 SLC22A23 SLC25A28 SLC25A37 SLC2A3 SLC38A2 SLC39A14 SLC43A3 SMAD7 SOD2 SP110 SPAG1 SPHK1 SPRY2 SPSB1 STAT5A STC1 STK10 STK17B STK40 STX3 TBX2 TCIM TENT5A TGIF1 THEMIS2 TIPARP TNFAIP2 TNFAIP3 TNFAIP6 TNFSF13B TOP1 TP63 TRAF3 TRIM22 TRIM26 TRIP10 TRIP12 TVP23B UBE2L6 UBXN7 USP18 USP42 USPL1 UXS1 VCAM1 VEGFC VMP1 WARS1 WTAP XAF1 XBP1 XRCC6 XRN1 YPEL2 ZBTB43 ZC3H12A ZC3H12C ZC3HAV1 ZCCHC2 ZNF121 ZNF134 ZNF20 ZNF267 ZNF433 ZNF44 ZNF442 ZNF496 ZNF823 ZNF844 ZNF92 ZNFX1 ZSWIM4
